Gene lists read by software from the paper's tables and supplementary files (Rummagene). Names were converted to human gene symbols, whatever the organism studied; row order is not kept.

Genes (1499): AAAS AAK1 ABCA5 ABCB10 ABCB8 ABCB9 ABCF1 ABCF2 ABCG1 ABHD11 ABHD14B ABHD8 ABL2 ABLIM1 ACBD6 ACIN1 ACOT2 ACOT7 ACOT9 ACSS2 ACTA2 ACTN1 ACY1 ACYP2 ADAMTS6 ADAP1 ADCY3 ADCY7 ADIPOR1 AFAP1 AGAP1 AGAP3 AGPS AGTPBP1 AGTRAP AHCTF1 AHCYL1 AHCYL2 AHNAK AHR AIG1 AK3 AKAP10 AKNA ALDOA ALG10B ALKBH3 ALOX5AP ALPK1 AMACR AMOTL1 AMOTL2 AMPD2 AMPD3 ANAPC13 ANAPC16 ANAPC4 ANGEL2 ANKLE2 ANKRD17 ANP32A ANTXR2 ANXA11 ANXA2 ANXA6 AOPEP AP1G1 AP2A1 AP2B1 AP2M1 AP2S1 AP3S2 AP4E1 AP4M1 APBA3 APBB2 APC APLF APTX ARF4 ARFIP1 ARHGAP1 ARHGAP17 ARHGAP21 ARHGAP24 ARHGAP8 ARHGDIA ARHGEF10L ARHGEF17 ARHGEF2 ARID1A ARID1B ARID3B ARID5B ARL16 ARL5B ARL6IP5 ARMCX5 ARNT ARPC1B ARPC5 ARPC5L ARPP19 ARRDC1 ARV1 ASAP1 ASAP2 ASB1 ASCC1 ASNSD1 ASPSCR1 ASXL1 ATAD1 ATAD2 ATF6 ATF6B ATF7IP2 ATG16L1 ATL3 ATOX1 ATP13A2 ATP2B4 ATP2C1 ATP6V0A1 ATP6V0A2 ATP6V1D ATXN10 AUP1 AXL AZI2 B2M B3GALNT2 B4GALT1 B4GALT2 B4GALT4 BAIAP2L1 BBX BCAP29 BCKDHA BCKDHB BCL3 BCL9 BCL9L BCR BDH1 BDP1 BHLHE40 BIRC6 BLCAP BLTP3B BLVRA BLVRB BLZF1 BMI1 BOLA1 BRCA1 BRD2 BRD3 BRD4 BRD8 BRWD1 BSCL2 BTBD10 BTBD19 BZW1 BZW2 C11orf24 C15orf62 C1orf159 C1orf21 C2CD2L C3orf18 C4orf36 C5AR1 CAB39 CALD1 CALM2 CALM3 CAMK2G CAP2 CAPN2 CARD10 CARS2 CASP1 CASP4 CAST CASZ1 CBX3 CBX5 CBX8 CCDC102B CCDC107 CCDC12 CCDC121 CCDC148 CCDC159 CCDC47 CCDC57 CCDC61 CCDC77 CCDC85C CCDC88C CCHCR1 CCNC CCNI CCNL1 CD151 CD160 CD2BP2 CD34 CD46 CD55 CD59 CD82 CDC40 CDC42BPG CDC42EP4 CDC5L CDK16 CDK2 CDK5RAP2 CDK5RAP3 CDKL3 CDRT4 CENATAC CENPL CEP350 CEP78 CFAP298 CFDP1 CFLAR CGN CHCHD3 CHD4 CHD8 CHD9 CHEK2 CHML CHMP1B CHPF CHST11 CHST15 CIRBP CISH CKS1B CLASP1 CLASP2 CLCN3 CLCN6 CLDN12 CLEC14A CLEC2B CLIC4 CLIP1 CLN6 CLPTM1L CLTB CMIP CMTM3 CNIH3 CNN2 CNN3 CNNM4 CNOT12 CNOT4 CNOT8 CNPY4 CNST COASY COG2 COG7 COL4A2 COL6A3 COPS8 CORO1C COX7A2 COXFA4 CPD CPEB2 CPEB4 CPPED1 CREB3L2 CRIM1 CRLS1 CRTC3 CRY2 CRYZL1 CSDE1 CSNK1E CTDSP1 CTDSP2 CTDSPL2 CTNNA1 CTNNAL1 CTNNB1 CTSB CTTNBP2NL CUEDC1 CUL2 CUL3 CYB5A CYB5R1 CYB5R3 CYP27A1 CYRIB CYTH1 DAAM1 DAB2 DAG1 DAGLB DAPK3 DARS2 DAXX DBP DCP1A DDA1 DDAH1 DDAH2 DDB2 DDIT3 DDX10 DDX24 DDX42 DDX59 DENND10 DENND2B DENND3 DERA DERL1 DGCR2 DGKZ DGUOK DHODH DHRS4L2 DHRS7 DHX30 DHX9 DIAPH1 DICER1 DIS3L DIS3L2 DISC1 DISP1 DLST DMPK DMXL1 DMXL2 DNAH14 DNAJA1 DNAJB12 DNAJB4 DNAJB5 DNAJC17 DNAJC7 DNM1L DOCK5 DOCK9 DPAGT1 DPP9 DPYSL3 DR1 DSTN DSTYK DTNB DUS3L DUSP14 DUSP23 DUSP3 DUSP8 DYNC2I2 DYRK1A DYRK3 EBAG9 ECH1 ECT2 EDEM1 EDEM2 EEA1 EEF2 EFHC1 EGFLAM EHBP1 EHD1 EHD2 EID2 EIF2AK4 EIF2B2 EIF2B3 EIF2S1 EIF2S3 EIF3F EIF3M EIF4A2 EIF4G1 EIF4G3 EIF5A2 ELF3 ELL ELMOD3 ELP3 ELP4 EML2 ENAH ENC1 ENO1 ENTPD1 EPAS1 EPB41L4A EPHA10 EPN2 EPS8L1 ERAP1 ERCC1 ERCC3 ERGIC1 ERI1 ERP29 ESRP2 ETF1 ETS1 ETS2 EXOC4 EXT2 F2RL1 FADS3 FAF2 FAM111A FAM120B FAM13A FAM177A1 FAM50B FANCC FANCE FANCM FAP FAS FBXL5 FBXO31 FBXO33 FBXO38 FBXO48 FBXW7 FCSK FEM1A FER FERMT2 FERRY3 FEZ2 FGD4 FGFRL1 FGGY FHIP2B FHOD1 FIRRM FKBP15 FKBP3 FKBP9 FKBPL FLII FLNA FLOT1 FLOT2 FLYWCH1 FMNL1 FNBP4 FNDC3B FOSL2 FOXK1 FOXO3 FOXP1 FPGS FRMD4A FRMD4B FRMD6 FRY FSTL1 FSTL3 FTL FUBP3 FUS FUZ FYRD1 G3BP2 GAA GAB1 GABARAPL1 GABPB1 GADD45A GADD45B GALNT10 GARNL3 GBE1 GCC2 GFPT2 GINS1 GIPC1 GLB1 GLIPR1 GLRX GM2A GNA11 GNAI2 GNB5 GNG5 GNS GOLGA4 GON4L GPD2 GPN1 GPN3 GPR137 GPR137B GPR157 GPR39 GPSM3 GPX4 GPX8 GRB10 GRHL2 GRHPR GRN GSN GSPT1 GSS GSTCD GTF2B GTF2F2 GTF2H1 GTF3A GTPBP2 GUK1 GYS1 GZF1 H6PD HADH HARBI1 HBP1 HCFC1R1 HDAC2 HDAC7 HDGF HEATR1 HEATR5A HEMK1 HERC4 HES1 HEXB HGS HIRA HIVEP1 HIVEP2 HK1 HM13 HMG20A HMGB1 HMMR HMOX2 HNRNPA1 HNRNPA2B1 HNRNPD HNRNPM HPS5 HRH1 HROB HSBP1L1 HSD17B12 HSD17B8 HSF2 HSPA1A HSPA1L HSPA4 HSPA9 HSPBAP1 HTRA2 IARS1 ID3 IDH3A IER5 IFFO1 IFI16 IFNGR1 IFNGR2 IFT122 IFT20 IFT74 IL10RB IL4R ILF3 ILK INF2 ING2 INO80B INPP5K INTS3 INTS7 INTU IP6K2 IPPK IRAG1 IRF2BP2 ISYNA1 ITGA1 ITGA5 ITGB1 ITGB5 ITPK1 ITPKC ITPRIP ITSN1 IVNS1ABP JARID2 JDP2 JKAMP JRK KANK1 KANK2 KCNAB2 KCTD10 KCTD11 KCTD20 KCTD3 KDM3A KDM4A KDM4C KDM5A KDM5B KDSR KHDRBS1 KIAA0040 KIAA0319L KIAA0586 KIAA0753 KIDINS220 KIF1B KIF20A KIF23 KLF10 KLF7 KLHL12 KLHL5 KNTC1 KPNA1 KPNA4 KTN1 LACTB2 LAMA5 LAMB2 LAMC1 LAMP1 LARP1 LARP4 LAT2 LATS2 LBR LCA5 LCMT1 LDB2 LDHA LDLR LDLRAP1 LEKR1 LEMD2 LIAS LIMA1 LITAF LMNA LNX1 LONRF1 LPP LRBA LRCH3 LRP2BP LRRC20 LRRC25 LRRC41 LRRC58 LRRC8A LRRFIP2 LSM14A LTBR LUZP1 LYPLAL1 LYSMD1 LYST MACROH2A1 MAD1L1 MAD2L1BP MAEA MAFK MAGEF1 MALT1 MAML1 MAML3 MANBAL MAP2K3 MAP4 MAP4K4 MAPK3 MAPK6 MAPK8IP3 MAPKAPK3 MAPKBP1 MARCHF6 MAT2B MATCAP2 MAZ MBD2 MBD6 MBNL1 MBNL2 MBP MBTD1 MCC MCCC1 MCFD2 MCM7 MDH1 MDM4 MECR MED16 MED17 MED20 MEIS1 MEMO1 METTL5 MFAP1 MGAT1 MGST1 MGST3 MIA3 MICA MICAL2 MICALL1 MIDN MITF MLEC MMP19 MMRN2 MMS19 MNT MPDU1 MPDZ MPV17 MREG MRI1 MRPL13 MRPL22 MRPL40 MRPL46 MRPL54 MRPS11 MRPS12 MRPS14 MRPS23 MRPS24 MSI2 MTAP MTBP MTF2 MTHFD2L MTHFR MTHFS MTMR2 MTMR3 MTMR4 MTX2 MVK MVP MYH10 MYH9 MYL12A MYL12B MYL6 MYL6B MYO1C MYO1D MYO1F MYO9A NAB2 NACC2 NAPA NAPEPLD NBEAL1 NBN NBR1 NCBP1 NCDN NCOA1 NCOA3 NCOA4 NDE1 NDUFAF2 NDUFV2 NEDD4 NEDD4L NEK6 NEK7 NEXN NF2 NFE2L2 NFIC NFKB1 NFKB2 NFKBIA NFX1 NFXL1 NFYC NGLY1 NKIRAS1 NKIRAS2 NLRP3 NME7 NMRAL1 NMT1 NOLC1 NOTCH2 NOTCH4 NPC1 NPLOC4 NPTN NR1D1 NR1D2 NRP1 NRSN2 NSMAF NSMCE1 NSUN6 NUAK1 NUAK2 NUCKS1 NUDCD2 NUDCD3 NUMB NUP107 NUP133 NUP153 NUP188 NUP205 NUP37 NUP50 NVL OCLN OGT OLR1 OMA1 OPN3 OPTN OSBPL10 OTUD7B OVCA2 OXCT1 OXR1 OXSM P4HA2 P4HTM PABPC1 PAFAH2 PAICS PAK6 PALLD PANX1 PARL PARN PARP1 PARP10 PBX1 PCDHGC3 PCID2 PCM1 PCMTD1 PCYT1A PDCD11 PDCD6 PDE12 PDE8A PDHB PDK1 PDK2 PDLIM2 PDXK PEA15 PEPD PEX13 PFKFB3 PFN2 PGM3 PHACTR4 PHLDA3 PHLDB1 PHLPP2 PICALM PIGV PIH1D2 PIK3C2A PIK3C2B PIK3R1 PIP5K1A PKN1 PKP3 PKP4 PLA2G6 PLA2R1 PLAA PLCD1 PLEC PLEKHA7 PLEKHB2 PLEKHG2 PLEKHM1 PLK3 PLS3 PLXNB2 PMEPA1 PML PMVK PNPLA2 PNRC2 POC1A POC5 POGZ POLA2 POLE3 POLG POLI POLQ POLR1B POLR1G POLR2B POLR2L POLR3B POMT2 PON2 POT1 PPA2 PPAT PPFIBP1 PPIC PPP1CC PPP1R13L PPP1R15A PPP1R15B PPP1R9B PPP2R1A PPP2R5A PPP5C PPT1 PPTC7 PRCP PRDM15 PRDM5 PRDX3 PRDX6 PRICKLE2 PRIM2 PRKCH PRKCI PRLR PRMT1 PRMT5 PRR5L PRRG1 PRSS36 PSAP PSEN1 PSMD7 PSME4 PSMG3 PSTPIP2 PTCD1 PTGER4 PTGIR PTGR2 PTK2 PTK2B PTP4A1 PTPN11 PTPN2 PTPN3 PTPRE PTPRF PTPRG PUF60 PUS10 PUS7 PXDN PXN QKI QRICH1 RAB11FIP3 RAB11FIP5 RAB1A RAB24 RAB27A RAB34 RAB3D RAB43 RAB5B RABGAP1L RABIF RAD23B RAD50 RAD51C RAD54B RAD9A RALBP1 RALGPS1 RAP1A RAPGEF2 RASAL2 RASGRP3 RB1CC1 RBBP5 RBM10 RBM12 RBM22 RBM27 RBMS2 RCAN3 RCHY1 RDH13 RELL1 REPS1 REV3L RFC1 RFFL RFX2 RGMB RHBDD2 RHBDF1 RHOBTB2 RHOT1 RIC8A RIC8B RIMKLB RIN2 RIN3 RIOK3 RNASEK RNASEL RNF11 RNF130 RNF139 RNF167 RNF187 RNF19A RNF207 RNF44 ROR2 RORA RPL24 RPL27 RPL29 RPL32 RPL35 RPL6 RPS14 RPS25 RPS6KA4 RRAS RRM1 RRM2B RRP15 RSAD1 RSPH3 RSRC2 RTEL1 RTN4 RUNX1 RXRA S100A11 S100A16 SAMD12 SAMD4A SAMSN1 SAP30BP SARS2 SASH1 SAT1 SAT2 SBDS SBF2 SBNO2 SCAF1 SCFD1 SCLY SCMH1 SCNM1 SCNN1A SCRN1 SCYL3 SDCBP SDCCAG8 SEC11A SEC16B SEC31A SEH1L SEMA4B SEMA4D SENP8 SERPINB8 SERTAD1 SERTAD2 SERTAD3 SERTAD4 SESN1 SET SETD1A SETD4 SETD6 SF3B3 SFXN3 SGMS1 SGPL1 SGPP1 SH2D3A SH3BP4 SH3D19 SH3GL1 SH3KBP1 SH3TC1 SHC1 SHE SHROOM2 SIPA1L3 SIRPB2 SIRT4 SIX5 SKA2 SLC11A2 SLC12A4 SLC12A6 SLC12A8 SLC16A5 SLC17A5 SLC1A5 SLC20A1 SLC20A2 SLC22A5 SLC24A1 SLC25A28 SLC25A3 SLC25A35 SLC27A1 SLC2A4RG SLC36A4 SLC38A1 SLC38A6 SLC39A1 SLC39A10 SLC39A13 SLC41A3 SLC43A2 SLC44A3 SLC45A4 SLC46A3 SLC48A1 SLC4A1AP SLC6A6 SLC7A6 SLC7A7 SLC8A1 SLC9A1 SLFN12 SMAD1 SMAD3 SMAD4 SMAD7 SMAP2 SMARCA2 SMARCA4 SMG5 SMG7 SMNDC1 SMPDL3B SMYD2 SNAP23 SNRPA1 SNRPE SNX12 SNX14 SNX24 SNX29 SNX8 SNX9 SOCS5 SORT1 SOS2 SOX12 SPAG1 SPATA1 SPEF2 SPINT1 SPOP SPRED2 SPTAN1 SRA1 SRD5A3 SRFBP1 SRGAP3 SRI SRPX2 SS18 SSBP2 SSBP3 SSH1 SSR1 SSR3 SSX2IP STAMBPL1 STAT1 STAT2 STAT3 STAT6 STAU2 STK10 STK11 STK17A STK32C STK40 STX10 STX17 STX18 STXBP5 SUB1 SUCLA2 SUCLG1 SUCLG2 SUPT5H SURF6 SVIL SWAP70 SYDE1 SYNE2 SYNPO SYTL3 TACC2 TAF1A TAF6 TAGLN2 TALDO1 TAS2R14 TATDN3 TAX1BP1 TAX1BP3 TBC1D14 TBC1D19 TBC1D22A TBC1D2B TBC1D4 TBCE TBK1 TBL1X TBL1XR1 TBPL1 TCEA2 TCF4 TCF7L2 TCTN3 TEAD1 TECR TEF TERF2 TES TESK1 TEX2 TFAP2A TFB2M TFDP2 TFEB TGS1 THADA THAP6 THAP9 THBS1 THEM4 THG1L THNSL2 THOC6 THSD1 THUMPD3 TIGD2 TIMM44 TIMM9 TIPRL TJAP1 TJP2 TK2 TLE5 TLN2 TM2D3 TMBIM1 TMCO6 TMEM138 TMEM143 TMEM170B TMEM184A TMEM184B TMEM192 TMEM205 TMEM209 TMEM33 TMEM50A TMEM63A TMEM68 TMEM9 TMEM9B TMF1 TMOD3 TMSB10 TMX3 TNFAIP1 TNFAIP6 TNFRSF10B TNFSF13 TNIP1 TNRC18 TOB2 TOM1 TOMM20 TOPORS TOR1AIP2 TP53BP2 TPBG TPD52L2 TPM4 TPRA1 TPRN TRAF3IP2 TRAM1 TRAPPC3 TRAPPC4 TRAPPC9 TREX1 TRIM25 TRIM35 TRIM5 TRIM6 TRIO TRIOBP TRIP10 TRIP6 TRMT5 TRNAU1AP TSEN15 TSLIG2 TSNAX TSPAN4 TSTD2 TTC1 TTC13 TTC3 TTC39C TTC7A TTC7B TTF2 TTLL5 TUBB6 TXLNG TXN2 TXNIP TXNRD2 TYW1 TYW1B UACA UBAC2 UBAP2 UBE2B UBE2D2 UBE2D3 UBE2F UBE2J2 UBE2L6 UBE2Z UBL7 UBLCP1 UBR5 UBXN4 UCK2 UEVLD UHRF1 ULK2 ULK4 UQCC6 UQCRC2 UQCRH URGCP USO1 USP31 USP33 USP40 USP43 USPL1 UTRN UXS1 VAC14 VCF1 VCL VDR VEGFC VGLL4 VIM VKORC1L1 VPS13D VPS36 VPS37B VPS41 VPS45 VPS72 WARS2 WASF2 WASL WDR12 WDR13 WDR43 WDR7 WDR81 WEE1 WHAMM WHR1 WIPF1 WSB2 WTIP WWC1 WWC2 WWC3 XBP1 XPNPEP1 XPO6 YAP1 YJU2B YOD1 YTHDC1 YWHAE YWHAG YY1 ZBTB35 ZBTB38 ZBTB47 ZBTB8A ZC3H11A ZCCHC2 ZCWPW2 ZDHHC7 ZFAND3 ZFAND5 ZFAT ZFHX3 ZFP36L1 ZFPM2 ZFR ZHX3 ZMYM4 ZMYND11 ZMYND8 ZNF133 ZNF14 ZNF169 ZNF181 ZNF184 ZNF217 ZNF23 ZNF234 ZNF260 ZNF33B ZNF395 ZNF408 ZNF432 ZNF438 ZNF451 ZNF497 ZNF529 ZNF530 ZNF546 ZNF567 ZNF569 ZNF57 ZNF570 ZNF580 ZNF581 ZNF608 ZNF611 ZNF620 ZNF641 ZNF668 ZNF669 ZNF672 ZNF678 ZNF687 ZNF7 ZNF706 ZNF710 ZNF76 ZNF784 ZNF800 ZNF83 ZNF839 ZNF860 ZP3 ZSCAN21
Column: elife-67312-supp3.xlsx-YAP-TAZ_proximal-HHAT
Caption: genes are associated with the different classes of YAP/TAZ target sites in ER-Src cells (**Supplementary file 3**)  Gene signatures for the indicated categories of YAP/TAZ target sites

Genes (268): ABCG1 ABL2 ABLIM1 ACIN1 ACYP2 ADAMTS6 AFAP1 AGTRAP AHCTF1 AHCYL1 AKNA ALDOA ANKRD17 ANP32A ANXA11 AOPEP AP3S2 ARHGAP21 ARHGEF10L ARHGEF2 ARID3B ASPSCR1 ATP2C1 BCKDHA BCR BIRC6 BLVRA BRCA1 BRD2 BRD4 BZW2 C15orf62 CAB39 CALD1 CAP2 CAPN2 CCDC12 CCDC159 CD151 CDC42BPG CDK5RAP3 CENATAC CFDP1 CFLAR CGN CHST11 CLASP1 CLCN6 CLDN12 CLEC14A CLEC2B CNIH3 COG2 COG7 COPS8 CPEB2 CTNNAL1 CTTNBP2NL DAGLB DDAH1 DDX10 DENND2B DENND3 DERA DHRS4L2 DISP1 DNAJC17 DPYSL3 DUSP23 DYNC2I2 EGFLAM EHD1 EHD2 EIF2AK4 EIF2B3 ELMOD3 ELP4 EML2 ENAH ENC1 ENO1 EPS8L1 ERCC1 EXT2 FAM120B FANCM FBXO31 FBXO38 FEZ2 FRY FTL GADD45A GADD45B GALNT10 GBE1 GFPT2 GNAI2 GPR137 GPX4 GRHL2 GSN GTF2F2 GTF3A HK1 HM13 HSD17B8 IFT122 INO80B ITGA5 ITGB1 JRK KCTD20 KIAA0319L KIAA0753 KIDINS220 KLF7 KPNA4 LAMA5 LAMC1 LDLR LEKR1 LITAF LMNA LONRF1 LRBA LRRC8A MAEA MAFK MANBAL MAP2K3 MAPK3 MAPKBP1 MBNL1 MBP MCC MECR MEIS1 METTL5 MGST3 MICALL1 MMP19 MMRN2 MRPL46 MRPS11 MTHFR MTMR2 MTMR3 MVK MVP MYH9 MYO1D NAPEPLD NBR1 NEDD4L NFIC NFX1 NOTCH2 NPLOC4 NPTN NRP1 NUP188 PALLD PARL PBX1 PDE8A PLCD1 PLEC PML PNPLA2 POLQ POLR2B PPA2 PPP1R15A PPT1 PPTC7 PRICKLE2 PRKCH PRLR PRSS36 PSAP PSME4 PTGIR PTK2B PTPRE PXN QKI RAB3D RAD9A RCAN3 RDH13 RFFL RHOBTB2 RNF167 RPL24 RTEL1 RTN4 RXRA SAMD12 SAT1 SBF2 SCMH1 SCRN1 SDCCAG8 SEC31A SERTAD1 SERTAD4 SGMS1 SH2D3A SHE SIRPB2 SLC22A5 SLC25A28 SLC46A3 SLC4A1AP SLC6A6 SMAD3 SMAP2 SPINT1 SPRED2 SRD5A3 SRPX2 STAMBPL1 STAT6 STAU2 STK40 SVIL SYNPO TATDN3 TBC1D22A TCF4 TERF2 THADA THAP9 TM2D3 TMEM205 TNFAIP6 TOR1AIP2 TPRA1 TRAPPC3 TREX1 TRIM35 TRIM5 TTC1 TTC3 TXLNG UBE2D2 UBE2Z UTRN UXS1 VCF1 VGLL4 VIM VPS41 WDR43 YJU2B YWHAG ZBTB47 ZFAND5 ZFPM2 ZFR ZMYND8 ZNF217 ZNF33B ZNF451 ZNF611 ZNF620 ZNF7 ZSCAN21
Column: elife-67312-supp3.xlsx-AP-1_motif_proximal-TNIP1
Caption: genes are associated with the different classes of YAP/TAZ target sites in ER-Src cells (**Supplementary file 3**)  Gene signatures for the indicated categories of YAP/TAZ target sites

Genes (371): ABCA5 ABCB8 ACOT2 ACTA2 AGAP1 AGAP3 AHNAK AHR AK3 ALG10B ALKBH3 AMOTL1 AMOTL2 ANGEL2 ANKLE2 AOPEP AP2M1 AP4E1 ARF4 ARFIP1 ARHGAP24 ARHGEF17 ARID1B ARID5B ARPC1B ARPC5 ARPC5L ARRDC1 ASAP2 ASB1 ATF7IP2 ATOX1 ATP13A2 ATP2B4 BCL9L BDP1 BLVRB C11orf24 C1orf159 C4orf36 C5AR1 CALD1 CAMK2G CAST CBX5 CCDC102B CCDC107 CCDC148 CCDC85C CCDC88C CD160 CD2BP2 CD34 CD46 CD82 CEP350 CEP78 CHD4 CHEK2 CHST15 CKS1B CLASP1 CLASP2 CLIC4 CLPTM1L CMTM3 CNN3 CNOT8 CNST COL6A3 COPS8 COXFA4 CPD CREB3L2 CRIM1 CRTC3 CRY2 CTDSP2 CUEDC1 CYB5R1 CYP27A1 DDA1 DDB2 DDIT3 DERL1 DGCR2 DIS3L2 DMPK DNM1L DUSP3 DYRK1A ECT2 EDEM1 EEF2 EFHC1 EHBP1 EHD2 EID2 EIF3M EIF5A2 ELF3 ELL EPB41L4A EPHA10 EPN2 ERCC3 ESRP2 ETS1 EXOC4 FADS3 FAM13A FAP FAS FER FERMT2 FHIP2B FHOD1 FLNA FNBP4 FPGS FRMD6 GBE1 GIPC1 GLRX GNA11 GON4L GPSM3 GRHPR GRN HARBI1 HDGF HEATR5A HERC4 HNRNPM HSPA1A HSPA1L HSPA4 IFFO1 IFT122 IFT74 INPP5K INTS7 IPPK ISYNA1 ITGB1 KANK1 KCTD11 KCTD20 KHDRBS1 KIF23 KLHL5 LACTB2 LAMB2 LARP1 LATS2 LCA5 LCMT1 LIMA1 LMNA LNX1 LPP LRCH3 LRP2BP LRRC41 LRRC58 LTBR MAD1L1 MAGEF1 MATCAP2 MAZ MBD2 MBD6 MBTD1 MED17 MED20 MICA MMS19 MNT MPDZ MRI1 MRPS12 MYH10 MYH9 MYL12A MYL12B MYO1C NCBP1 NCOA3 NFKB1 NOTCH4 NUAK1 NUP153 OMA1 OSBPL10 P4HA2 PABPC1 PCID2 PDE12 PDK2 PEPD PFKFB3 PHACTR4 PHLDA3 PHLDB1 PHLPP2 PIK3C2A PIK3R1 PIP5K1A PKP4 PLA2R1 PLEKHB2 PLEKHG2 PLEKHM1 PLXNB2 PMEPA1 PMVK PNRC2 POC1A POGZ POLG POLI POLR1B POLR1G POLR2B POMT2 PPFIBP1 PPP1R13L PRCP PRDM15 PRDM5 PRDX3 PRRG1 PSMG3 PSTPIP2 PTPN11 PTPN2 QKI QRICH1 RAPGEF2 RASAL2 RBBP5 RIC8A RIMKLB RIN2 RIOK3 RNF19A RNF44 RPL35 RPL6 RRAS RSPH3 S100A11 SAMD4A SARS2 SASH1 SCAF1 SCFD1 SCNN1A SEC31A SEH1L SERTAD2 SERTAD4 SET SETD1A SF3B3 SFXN3 SGPL1 SH3BP4 SH3KBP1 SHC1 SHROOM2 SIRT4 SKA2 SLC11A2 SLC12A4 SLC17A5 SLC1A5 SLC20A2 SLC27A1 SLC39A10 SLC39A13 SLC41A3 SLC48A1 SLC7A6 SLC7A7 SLC9A1 SMAD7 SMPDL3B SNAP23 SNX24 SORT1 SPAG1 SPTAN1 SRI SSBP3 SSH1 SSR3 SSX2IP STAU2 STX10 SUCLG1 SUPT5H SWAP70 SYNE2 TAS2R14 TAX1BP3 TBC1D2B TBL1X TBPL1 TCEA2 TCF7L2 TEAD1 TECR TESK1 TFB2M TFDP2 TFEB TGS1 THBS1 THSD1 TIGD2 TJAP1 TJP2 TK2 TMEM143 TMEM192 TMEM33 TMEM68 TMEM9 TMX3 TNFRSF10B TOM1 TP53BP2 TPBG TPM4 TRAM1 TRIO TSTD2 TXN2 UBAP2 UBE2F UBE2J2 UCK2 ULK2 UQCRH USP31 USP43 UTRN VKORC1L1 VPS13D VPS36 VPS37B VPS45 WARS2 WEE1 WTIP WWC1 WWC2 YOD1 YY1 ZBTB38 ZC3H11A ZFHX3 ZHX3 ZNF133 ZNF23 ZNF438 ZNF608 ZNF611 ZNF678 ZNF83
Column: elife-67312-supp3.xlsx-TEAD_motif_proximal-TNIP1
Caption: genes are associated with the different classes of YAP/TAZ target sites in ER-Src cells (**Supplementary file 3**)  Gene signatures for the indicated categories of YAP/TAZ target sites

Genes (154): AAK1 ACSS2 ADAP1 ADIPOR1 AKAP10 ALOX5AP ARPP19 ATAD1 ATXN10 AXL B3GALNT2 BAIAP2L1 BCKDHB BLTP3B BSCL2 C1orf21 C5AR1 CCDC121 CCDC57 CD34 CHML CIRBP CLCN3 CLIP1 CNNM4 CRLS1 CSNK1E CYB5A DDX24 DENND3 DHODH DLST DMXL2 DNAJC7 DUSP14 EEA1 EHD1 ELP3 EML2 ERAP1 ERP29 ETS1 FAF2 FAM13A FAP FCSK FERRY3 FGGY FKBP15 FKBP9 FPGS GM2A GPN1 GTF2F2 HIVEP1 HSD17B12 IARS1 INTU ITGB1 ITGB5 KLF10 KNTC1 LEMD2 MBP MED20 MGST1 MICAL2 MRPL46 MRPS11 MYL12A NCOA1 NDUFAF2 NDUFV2 NEDD4L NFKB2 NKIRAS1 NKIRAS2 NLRP3 NR1D2 NSMAF OPN3 P4HA2 PARN PARP10 PCID2 PDCD6 PDLIM2 PDXK PEA15 PIK3C2B PLA2G6 PLEKHA7 PLEKHM1 PRIM2 PTPRF PUS7 RAB11FIP3 RAB11FIP5 RAB24 RASGRP3 RBM27 RFX2 RHBDD2 RHBDF1 RNF11 RSRC2 S100A16 SAMSN1 SEC16B SH3GL1 SH3TC1 SIRPB2 SLC12A6 SLC20A1 SLFN12 SNAP23 SNX14 SNX8 SPOP SSH1 STAT3 STX17 TACC2 TALDO1 TAX1BP1 TBC1D14 TBK1 TBL1X TES TFAP2A THNSL2 TK2 TLE5 TMEM170B TMEM50A TMSB10 TPD52L2 TRIP6 UBAC2 UBE2F VAC14 VPS72 WDR13 WDR81 WSB2 XPNPEP1 XPO6 ZBTB38 ZCCHC2 ZFPM2 ZMYND11 ZNF217 ZNF395 ZNF57
Column: elife-67312-supp3.xlsx-JUN_and_TEAD_motif_proximal-GNS
Caption: genes are associated with the different classes of YAP/TAZ target sites in ER-Src cells (**Supplementary file 3**)  Gene signatures for the indicated categories of YAP/TAZ target sites

Genes (528): AAR2 ABCB9 ABHD13 ACAD11 ACBD6 ACOT13 ACP2 ACSF3 ADAP2 ADAT2 ADPRHL1 AGK AHRR ALDH3A2 ALDH3B1 ALG10 ALG10B ALG3 ALKBH3 ANAPC5 ANKRD2 ANKRD40 AP3S2 AQR ARHGAP1 ARHGEF17 ARL6IP4 ATP13A4 ATP5PF ATP6V1G2 ATPAF1 AURKAIP1 B4GALT7 BANF1 BANP BBS1 BLOC1S6 BMS1 BORCS8 BRF2 C10orf88 C12orf76 C17orf75 C18orf21 C18orf63 C2CD2L C3orf18 C3orf38 C8orf33 C8orf58 CARD8 CCAR2 CCDC106 CCDC57 CCDC80 CCDC97 CCN2 CCNC CDC123 CDC16 CDK5RAP1 CENPP CFAP298 CGGBP1 CHCHD2 CLPTM1L CNBD2 COA6 COMMD2 COPS2 COPS4 COPS7B COQ3 COQ4 COX16 CPPED1 CPSF1 CSNK1E CSTF2T CSTPP1 CUL4A CWC27 CYREN DCAF10 DCDC1 DCP1A DDX1 DDX55 DHX33 DIAPH1 DMAP1 DNAJC2 DNAJC24 DNAJC25 DPAGT1 DPM3 DPP9 DPY19L4 DRG2 DSTYK DTWD1 DUS1L DYNC2I2 EAF1 ECHDC1 EDC4 EEF1AKMT4 EEFSEC EFCAB7 EHBP1 EIF1AD EIF2D EIF3F EIF4E2 EIF5B EMC4 EME2 EMG1 ENPP3 ERCC6L2 ERI1 EXD2 EXD3 EXOSC3 EXOSC4 FAM114A2 FAM227B FAM228B FANCM FBXL15 FBXO22 FBXO28 FBXW11 FBXW8 FEM1B FKBP3 FRA10AC1 FRY GABPA GALK2 GALNT4 GEMIN7 GFM2 GGT1 GIN1 GMEB2 GOLGA3 GORASP2 GPBP1L1 GRPEL2 GSTCD GTF2H4 GTF3C3 GTF3C5 GTPBP3 GUCD1 HDAC8 HEATR6 HELQ HEMK1 HIGD2A HINT2 HIRA HMGB1 HMGXB3 HUS1 HYCC2 IFT56 IFTAP IGHMBP2 INO80B INTS12 INTS14 INTS5 IPO4 IPPK ISG20L2 ISY1 ITGB3BP JMJD4 JRK KBTBD4 KCTD10 KCTD5 KIAA0586 KIF18A KIF22 KLHL20 KNSTRN KRR1 KYAT1 LAS1L LIG4 LMAN2 LRRC49 LRRC8A LSG1 LSM5 LTN1 LZIC MAF1 MAIP1 MALSU1 MAN2C1 MARK4 MBTPS2 MCAT MCEE MCM3AP MED18 MED23 MEIG1 METTL15 METTL25B METTL6 METTL9 MFAP3 MFSD11 MITD1 MKRN2 MLEC MNAT1 MPDU1 MPHOSPH10 MPLKIP MRPL1 MRPL13 MRPL16 MRPL21 MRPL3 MRPL30 MRPL39 MRPL40 MRPL44 MRPL48 MRPL51 MRPL58 MRPS18C MRPS22 MRPS31 MRPS34 MTBP MTERF4 MTHFD2L MTIF2 MTMR9 MTOR MTR MTRF1 MUCL3 NAA20 NCAPD2 NCOR1 NDUFA12 NDUFAF1 NDUFB3 NDUFC2 NDUFS3 NDUFS7 NELFB NEU3 NFIC NFKBIL1 NIF3L1 NIPBL NIPSNAP2 NKAP NKAPD1 NME1 NME3 NMNAT1 NOL12 NOL8 NOP16 NOSIP NOXA1 NPLOC4 NR1H2 NR1H3 NSA2 NSFL1C NSL1 NSUN4 NUDCD3 NUDT5 NUF2 NUP107 NUP153 NUP54 NVL NXT2 OGFOD2 OPA1 OSGEPL1 OTUD7B PARP11 PATJ PCED1A PCID2 PCLAF PCYT1A PDCD2 PDCD6 PDE6D PDHB PEMT PEX13 PEX3 PFKM PHB2 PHKA2 PIGL PIH1D2 PIK3C2A PLD4 PLEKHM3 POC1B POLDIP2 POLR2L POLR3B PPIL1 PPIL3 PPIP5K2 PRPF18 PRRG2 PRSS27 PSCA PSD PSMC2 PSMD11 PSMF1 PSMG3 PSTK PTPRM PUM3 PUS10 RAB18 RAG2 RAP2C RBBP5 RBM28 RERGL REXO4 RFXANK RGS5 RNF185 RNF6 RPL29 RPL37 RPS18 RPS20 RPS7 RRP15 RSPH3 RTEL1 RTTN RUVBL1 SAR1B SASH1 SBDS SCAND1 SDHAF3 SEC11A SEC13 SEC16B SEC22B SELENOH SENP1 SF3A3 SF3B6 SH2B1 SHARPIN SLC24A1 SLC25A21 SLC25A53 SLC27A5 SLC33A1 SLC35A3 SLC39A13 SLC39A3 SLC44A1 SLC4A1AP SLX9 SMG7 SMG8 SMUG1 SNAP47 SNRNP200 SNRNP27 SNRPB SNRPD3 SPAG8 SREK1IP1 SRP19 SRSF2 SSBP1 STARD3 STIM1 STMN3 STMP1 STOML2 STPG3 STX16 STX18 SUGCT SUPT7L TACC3 TACO1 TARS2 TATDN3 TBC1D13 TBC1D19 TDP2 TEDC1 TEFM TEX38 TEX9 TGS1 THAP10 THEM4 TIGD1 TIGD6 TIMM29 TIMM9 TMA16 TMEM101 TMEM128 TMEM129 TMEM130 TMEM222 TMEM242 TMEM41A TMEM68 TMEM69 TNNC1 TNPO3 TOGARAM2 TOP3B TOR1AIP1 TRDMT1 TRIP4 TRMU TRUB2 TSEN15 TSLIG3B TSPAN10 TSPAN4 TTC4 TUBGCP3 TUT1 TVP23B TXN2 TXNDC9 TYW1 TYW1B TYW5 UBA5 UBE3B UFC1 UQCC1 UQCC6 USP30 USPL1 UTP3 VAC14 VARS2 VEPH1 VMA12 VPS13B VPS16 VPS25 VPS45 VPS51 VPS52 VPS9D1 VTI1A VWA8 WARS1 WDR11 WDR24 WDR25 WDR31 WDR36 WDR83 WDR83OS WEE2 YBEY YIPF2 YJU2 YY1 ZBTB11 ZBTB45 ZC3HC1 ZDHHC6 ZER1 ZKSCAN4 ZMPSTE24 ZNF165 ZNF205 ZNF213 ZNF276 ZNF341 ZNF391 ZNF408 ZNF461 ZNF490 ZNF549 ZNF561 ZNF562 ZNF569 ZNF570 ZNF579 ZNF580 ZNF581 ZNF596 ZNF616 ZNF623 ZNF646 ZNF668 ZNF669 ZNF770 ZNF791 ZNF837 ZNF846 ZSCAN12 ZSCAN16 ZSCAN22 ZSCAN9
Column: elife-67312-supp2.xlsx-TAZ-specific_genes-AC087521_2
Caption: gene categories for TAZ-specific sites, and transcriptional regulation as categories overrepresented for YAP-specific sites (**Supplementary file 2**)  Enriched GO categories for YAP-specific, TAZ-specific, or shared YAP/TAZ target genes

Genes (84): ADNP ARHGEF12 ATAD2 ATF4 ATF5 ATXN2L BRWD1 CALM1 CALM2 CCDC88A CCNG2 CCNI CDC42SE1 CDCA2 CDKL3 CFAP20 COL4A5 COL4A6 CTDNEP1 CTNNB1 CYP51A1 EIF4A2 FBXO36 FOXJ3 GABARAP GABPB1 GABPB2 GFI1B GNB2 HEXIM1 HEXIM2 HMG20A HOXC9 HSP90AB1 IL4I1 IST1 IZUMO4 KCTD9 KDM5B KDM5C KLLN KMT2D KMT5B MEF2A MOB3A MTF2 NUP62 OGT PAFAH2 PEAK1 PHF21A PHIP PKM PLD6 PPP1CC PTEN RBL1 RCOR1 RCOR3 RNF187 RPL4 RPS26 SNRNP70 SOD2 SPRED1 TCF12 TCF3 TEF TOB2 TRIP12 TSC1 UBB UBC UBE2B WTAP ZC3H6 ZFAT ZKSCAN2 ZNF335 ZNF518A ZNF540 ZNF571 ZNF821 ZWILCH
Column: elife-67312-supp2.xlsx-YAP-specific_genes-AC034102_3

Paper: PMC8463077
